Paper: PMC13625418
Source: Rummagene, which extracts columns of genes from supplementary tables. Genes are given as human symbols even where the study used another organism, and not in the table's order.

Column: v1.xml-Table_1-Name
Genes (6): FASN, FMO1, JUNB, PPARA, SKIDA1, SREBF1
